Paper: PMC10287724 (part 2 of 4)
Gene lists read by software from the paper's tables and supplementary files (Rummagene). Names were converted to human gene symbols, whatever the organism studied; row order is not kept.

Column: 41467_2023_39439_MOESM4_ESM.xlsx-Group_S3-VS-S4_DE_significant-GeneSymbol
Caption: To identify Wnt target genes regulated by LDB**1**  Supplementary Data 1
Genes (2151): CDC34, NEDD9, MT1E, ZNF414, MEGF6, C1orf74, BTN2A1, FADS3, PYCR2, ZNF503, C2orf66, FZD2, ARHGEF9, ATG5, NBPF1, BOK, KIF21B, CSPG4, PLK1, TMBIM1, RXRB, SPSB4, NOL8, SHISA4, KIFC2, SEMA3F, HSPE1-MOB4, CHODL, FLNB, HAP1, PRR7, ZBTB37, TRIM68, AGBL3, E2F2, UVSSA, RABGGTB, IL4R, ANXA9, RPUSD4, RACGAP1, NLRX1, WDR36, ARHGEF28, AZIN1, NCAN, JMJD4, FILIP1, SLC27A4, AMIGO2, RNF114, RLIG1, SERPINB9, SGSM1, RHBDL1, OSBPL7, GHR, AQP2, KIF3C, AOC3, CFAP20DC, PRPF38B, POLR1G, GLG1, C16orf46, KPNA2, SLCO5A1, FAAH, DEPDC5, ZNF468, CFAP53, LOC102724159, MORN1, IFRD1, PRPF39, PEX5L, CDCA2, ANKRD36C, TRERF1, TOR4A, HEG1, DZIP1L, CTSK, PALMD, SDC3, RAB27B, TFB1M, CCNC, IRS2, NEFL, SFI1, ZNF619, MAP2K6, DOLK, FAM163B, RPL17-C18orf32, ARHGEF16, ATP2A1, ELMO3, PLS1, ATG16L2, ZNF839, NUDT17, SERINC3, PSMC1, BRCA1, IGSF11, SCN2B, STEAP2, KAT14, PLXDC2, SLX4IP, CAB39L, SCART1, ZMIZ1, BBS12, ZNF461, PES1, RIPOR2, GATD1, CFAP157, PRSS16, CD19, EFNB3, SHISA7, ASB12, LOC105376722, GPRIN2, DNAAF1, ADGRG2, MUTYH, ZNF570, TAF7L, ZNF853, PRG2, RRH, DAB2IP, RBM48, KCNIP3, SYNE3, SIRT4, CHST4, ACTA1, ZNF470, KCNC3, MTR, DNTTIP2, SSUH2, CHDH, LPXN, HS1BP3, CYP27B1, NDST4, TUBA4A, ACACA, TTK, LIMK1, TSNARE1, PRIMPOL, TTC24, COL9A2, TIMP3, SLC43A2, LRP5, MINAR1, GPR135, SNX22, GLTPD2, LAMA5, TNFAIP3, PIGO, CIMAP1D, TTC39B, MMP14, KCNQ5, PPT2, ZNF785, EHHADH, OLFML2B, ZNF593, SERINC5, UTS2R, SCN9A, TMEM79, SELPLG, RGP1, ANKAR, SP2, PLD1, AHNAK, XYLB, PDZD2, LDLRAP1, NAA25, NBL1, TFB2M, TMEM269, RPL23A, USP43, GNG2, CEP250, ELOC, CDH10, CHST3, CCNP, ZNF749, GNLY, CKS1B, SHROOM1, KIAA1549L, DNAL1, ZNF510, ZNF408, PBX1, RFPL4B, LYPD6, NRSN2, ADAM19, MUC1, PIGV, DLG2, SERPINE3, SGTA, NRBP2, EMC8, DUSP18, NRG2, C11orf68, APOD, TEF, HOXA2, CSNK1E, CAPRIN2, CLMB, PPAN, ZNF396, CNNM1, CNKSR1, ETF1, RIMBP3, GOLGA6L9, SHLD3, KHDC4, IGSF9B, EMILIN2, LOC107986837, NR2E1, SLC24A3, TTC21A, GABBR1, PPP1R14B, TTLL8, STRADA, SLFNL1, DAGLA, CGRRF1, MAFB, PROX1, SARM1, RBL2, SPTB, CCDC61, PAQR4, ATOSB, PPCDC, SUOX, PTCH2, ENTPD5, ERBB3, GPT, PAQR6, FZD1, HERC3, SLC37A1, LASP1NB, RCCD1, RBM18, LRRC4, UNCX, WNT11, ISY1-RAB43, TMEM80, EIF2S1, VSTM4, IRAK4, FAR1, REPS2, ZNF26, CCDC86, NUDT7, SIX3, MTCL2, GRK7, MARVELD1, SLC26A2, ADCK2, PNN, KLHL38, C1orf56, LONP1, DLEU7, BYSL, TOM1L2, CCDC110, GRID2IP, PTH1R, SLC35E2B, BANP, MSX1, ZBTB42, TSPAN11, HMGCS1, LIG4, GASK1A, MYCN, MTURN, HUNK, NBPF12, TRAF3IP2, RHOH, VSIG1, ACACB, PLCD1, SPDYE2, MED10, USP27X, ZNF383, TNNC2, C1orf162, B3GALT9, FANCE, PNO1, F8A1, LHX9, SLC2A12, ISG20, FAM163A, FOXD4, SPRED2, C2orf72, PAQR8, UTP25, MAPK4, SLC38A3, GINS4, TFCP2L1, ZNF628, OXGR1, EML5, FOXJ1, PDCD4, INHBE, CLEC3B, MCAM, EIF1B, TMOD2, SYNM, CCNO, ROBO3, CEP126, SPANXN3, PTK7, FUBP1, RAB6D, MN1, PKD2L2, PBLD, NOXO1, PTGER2, KIF24, ACAP3, RIC3, C19orf25, CUL3, MAPK11, FAM153A, CLK4, HGSNAT, FRMD7, ZC3H11B, ZNF582, DAB2, TSPAN10, ZNF583, CHTF18, SPSB2, TAF13, TSSC4, EFCAB8, TRMT10A, PDZD7, DCAF4L1, CBR3, DTL, PTGDR2, ZFYVE26, CORO6, ANPEP, TSEN2, RHBDF1, BCCIP, XCL1, PMAIP1, MTRFR, ETS1, BCL11B, IKBKE, POLR2J3, PXMP4, ZNF787, AURKA, CAND2, PPP1R16B, C1QTNF6, CYRIA, TSLP, RIBC1, CLK1, TBCK, SSBP1, CA12, TEAD2, AMIGO3, MARCHF1, PHOSPHO2, FKBP11, ASIP, MCF2, ABCD2, AOC2, UHRF2, NES, MED20, SNX17, OSTN, EIF3K, DUSP6, RNASEL, MCC, CHST9, ZGLP1, MCTP2, TXNDC5, PPM1F, SORBS2, PGBD5, KLRG2, THAP8, PTPN18, CYP26B1, TMEM87B, LRRC75B, SYTL4, ELMO1, ATP2B4, SERTM1, HIC1, SFRP2, PTPRU, PRSS35, ZNF444, ASB13, ST6GALNAC5, NSRP1, PKDREJ, DNAL4, SYNE1, NUFIP1, FBXL8, RIPOR1, ATP2A3, ANKRD36, ENPP5, PACC1, CCDC47, RSPH4A, RARA, RNF44, FAM234A, ZMYM3, PACS1, PSKH1, KCTD12, LIMCH1, SAMD9, SRRM1, TNS1, PDGFA, CYP2C8, FUT1, HUS1, UFM1, ACSF3, JUN, SPRY4, ULK1, TRAPPC11, SPON2, BEST2, ZNF703, SYDE1, RBM39, CPT1B, KCNN4, OXLD1, INPPL1, KDM4B, TMEM178B, ENG, C12orf76, EPHA2, CELSR2, KCND1, AIRIM, ZNF566, FJX1, N4BP2, ITGA7, DNAAF9, B2M, CDYL2, C14orf132, PTCHD1, LRRC63, FAM114A1, PNMA2, AMPD3, SH2D2A, CRIP1, C14orf39, NCBP2, GALNT4, OLIG2, TXLNG, TOP2A, KLF7, ZNF554, SLITRK5, SMARCA2, OBSCN, CHRNA10, TRPC7, PCDH20, NIT1, PELI3, SAP30, SLC16A14, GRPEL1, THAP2, ANO7, SLC38A5, UBXN8, LZTS1, SMNDC1, ZNF773, EGFL6, NPR2, RNF135, NT5C1A, RECQL5, PRR36, PAX9, ZNF260, RASSF4, SNED1, ENDOD1, DNAJC25, MED12, NOL11, NDUFS6, NDRG1, AKIRIN1, KLF14, PARP4, RASA4B, SLC4A3, INPP5J, PKD1L1, SF1, NPIPA5, CALCOCO1, ZZZ3, OGA, EFR3B, DHX37, CCND1, GSDMB, RNF144B, TTC9, TMEM129, EID2B, KIT, E2F5, FRY, CRACDL, OSBPL10, PER2, IRS4, RTL10, SSH1, ZNF850, PVRIG, PLIN4, SOX21, NHSL2, NPIPB9, MKS1, MYO7A, UNC93B1, RNF207, SH3BP5, SPDYE2B, GPN2, CCHCR1, ZNG1E, RPP25L, KCNA6, FREY1, ADCYAP1R1, TRIM45, CCDC9B, POLR1B, IFT38, SOSTDC1, WDR47, SCN5A, ZNF256, FREM2, ST3GAL3, HELZ2, HSF4, ALYREF, PBXIP1, MLXIPL, FAM194C, PIEZO2, SPMIP5, ARMH4, PPARGC1A, PCF11, CRCP, LGALS8, LIF, TP53I11, POU2F2, SCHIP1, TMEFF1, NEDD8, JMJD6, DNAJB5, FAM161B, CTDSPL, PNPLA6, SLC49A4, SENP8, PPM1M, ERVMER34-1, REELD1, PHF7, CCDC121, CLDN4, TYSND1, PREX1, BOLA2-SMG1P6, LRRC20, UTP15, CAPN5, PDGFRA, UNC5B, EGFR, SNAI1, STAT2, NOG, TXNL1, IFIT1, ZFP41, KRT10, TRMT1L, ZNF704, GM2A, HES4, CARD9, PAX2, ING4, ARHGEF10L, DHH, ASPDH, PERM1, NSMCE4A, EVC, ALAD, EP400, PILRA, DCAF8, FSTL3, LFNG, ATP1B2, EME1, CAPS2, NME2, RIMS3, TMEM150C, CCNB1, FURIN, LRRC43, NRG4, NXF1, PPP2R2A, NOTCH3, DOP1B, SPAG4, FBF1, CHAF1B, PGP, NME1-NME2, NTN3, SLC25A33, HBEGF, KSR2, RGMB, GVQW3, THBS3, EIF3J, ARPIN-AP3S2, STARD8, VXN, KIAA1549, NTN4, TMT1A, JAK3, BLTP3A, TNFAIP8, YWHAE, SOX3, COL6A5, MDGA1, DAAM2, YTHDF1, EREG, RAB5IF, VLDLR, PLEKHD1, TMEM266, CACNG5, ZDHHC1, SMAD9, HEY1, BRSK1, DUSP12, SLC30A1, PDRG1, SEMA3G, BORCS8, EIF5, TCERG1, ANKEF1, SCGB2B2, MYC, FRK, SCNN1D, ARL13B, TSPAN2, FBXL4, RNF141, STX17, RPL22L1, TMED7-TICAM2, IL17RB, FXR2, ISM2, TAB1, KNDC1, GNGT1, UBE2S, YPEL3, H2BC12, ACP6, FAM110C, SMN1, TBX4, SMPD1, ADAMTS6, S100A1, C1GALT1C1L, GTPBP4, CTC1, BAHCC1, EIF2A, CYB561D1, TOX, GPR83, RDH12, PCED1A, KDM6A, ACBD4, MICALL2, XRCC1, GNL2, FPGT, PLAC8L1, KCNJ14, SCUBE3, PAN2, BMF, TRIM58, TMEM151B, ANK3, ZNF844, NIPA2, MYLK2, DES, BBS10, MED29, SPATA7, CHAC1, RNF170, SRARP, LAMTOR3, ZNF268, NDUFAF4, TRIM38, DIXDC1, ABTB1, ANKHD1, TIMM10, LOC102724594, ZMYND8, CLCN7, DDX10, PRELID1, PHLDB1, MARK3, SOX12, RPRML, NHS, TRMT61A, LSM12, RSL1D1, HDAC11, MTOR, VPS33B, PSTK, HMCN1, LRP2BP, MIX23, AQP5, FBXW9, TRIM47, PPFIBP1, DGKQ, PRIM1, ACP3, SLC16A13, AMACR, DCAF16, ZNF419, UBA7, ITPKB, ARMC2, ZNF488, ZNF274, TANGO6, BDP1, RIOK1, IGDCC3, SPMIP10, AFAP1L1, KIAA1210, FAM133B, KAZALD1, RNF144A, NPR1, TP53INP1, ADAMTSL5, MLH3, WDR46, CPZ, NRP1, PABIR3, TXNL4B, PLEKHG1, TRPM6, SOX30, PRSS23, USP20, ARL10, PLEC, AMOT, PPP1R3E, CYP4V2, EML6, SOX8, NPC1L1, CFAP251, PRELID3A, HEXD, NEMP2, WDR86, GCM1, IFT70A, RIBC2, MXD1, ARHGEF17, NLGN3, RNASE4, C19orf81, ZFHX2, SNX19, TTC31, PTPRS, SYCE1, MRTO4, ONECUT1, GAL3ST4, DVL2, MFSD6, RFX6, TTC7A, EVI5L, ADAMTS15, FRMPD1, NMRK1, PLAUR, SLC26A1, CARF, RIT1, PIK3CD, HNRNPR, TSPAN14, EIF4E, ZFP14, SMUG1, VASH1, SMIM29, SYN2, R3HDM2, ATF4, N4BP2L1, CTRL, RPS9, SACK1E, TLR6, DACT3, SEMA6C, SYT14, PTK2B, ZNF691, ANGEL1, ZNHIT6, COL1A1, LIPT1, DNAH12, DCLRE1A, CPLANE2, GMEB2, MICAL2, ZNF18, WDR88, CPT2, GARIN1B, TMEM187, ETFBKMT, ZNF280C, TEX19, RAB36, DNER, RPS26, NEURL4, D2HGDH, GDF6, BACH2, GLI2, PFKFB1, WDR17, ABHD15, ARHGEF4, TINCR, MOCOS, NAT14, RPS28, UBE2J2, PTGES3, PRR12, ABCA2, FGD1, ZNF318, BUD31, PNMA6A, GNAL, HES7, KCNN3, FIBIN, HSPA4, FRMPD3, TRIM2, MC1R, SEPSECS, CDKN2D, NDRG4, CIART, ARMCX2, RTN4RL1, PSD4, HRC, GPR153, TEDC2, THAP1, INO80D, TRADD, CDHR1, NRN1, WDR43, DNAJC24, PAPLN, GABPB1, SLC25A25, SLC20A1, WDR91, MSX2, SOWAHA, C16orf96, ZBTB38, NPIPB6, SLC13A3, HSPA14, PDE1B, GRAMD1B, FAM227A, ZBTB11, SASH1, RPS6KL1, SH3BP1, RFPL4A, WDR45B, PALB2, DNAAF19, STPG3, ZNF84, BCL3, CHD5, SPTLC2, DNASE1L1, ACVR1, ABCA7, TRIOBP, ZNF146, GFUS, DBP, MYO5C, DUSP19, ALG10B, GLYCTK, CCDC8, PRDM6, ANGPT1, CEND1, ANKRD16, ITGA2, FGFR1OP2, ARID5B, CPO, TMPRSS9, FZD4, SUPV3L1, NAA50, NHLH1, IFT172, SH3PXD2B, TMEM171, RPP30, ZNF395, FBLL1, LRRN2, CALCRL, PRR15, ARHGAP33, PGGHG, NCSTN, GFI1, SLC22A15, HSPG2, KPNA5, TIPE3, MXRA8, PCYT1B, TFAP2E, FMNL1, ZNF581, PSMD12, PNLDC1, KCNQ4, ACCS, CORIN, DHX32, CLBA1, RELL2, ANKZF1, CACNA1G, ESF1, HEATR5A, VASH2, PLPP6, DENND3, GABRQ, GABRE, GNB1L, PLCL1, CBARP, GPRC5C, GPX8, GPR35, TRAF5, CNTF, EPHB3, TSNAXIP1, HARBI1, CNPY1, TBXA2R, LMOD1, FAT4, ZNF639, ADAMTS9, TMEM101, PAAF1, SMIM8, PDZK1, CTU1, TEP1, SIDT2, SYT11, PRICKLE2, TRIM26, COL13A1, PHKG1, PRPF3, CCDC181, GRIPAP1, SPRED3, NDUFAB1, CASS4, RETREG1, ZBED3, TYW1B, CLIP2, ZNF416, DDB2, MCPH1, OPHN1, BRCA2, C1QTNF12, AR, CXCL5, SIRPA, PUS1, STUM, NEURL1B, PPP2R2C, SPDYE6, CGN, PLXNB2, VWDE, AVEN, TAF1D, PPP1R26, POLA2, NDUFAF5, C21orf58, C9orf152, YOD1, PFDN4, GARIN1A, CFAP184, FOXD4L6, ZFP2, CSF1, FMO4, GALNT12, CAMTA2, KIAA0040, RPS10-NUDT3, EEF1E1, GDF7, LRIT3, ISG15, TPTE2, INSC, SOX13, JADE2, SH2D4B, TENM4, DDIT3, KCTD18, PIGM, MAMLD1, ZCCHC24, ANO8, LGALS2, TNFAIP2, SLC22A31, CDC42EP2, AHNAK2, RTKN, NLRC5, SFXN3, RASSF1, AXIN2, RPS25, CREB3L2, PCP2, SMARCAL1, MAFG, UBAP1L, GGACT, GCC2, SAMD5, MYORG, MFSD2A, ZNF658, BTN3A1, ZNF517, GLI4, BET1L, P4HTM, ANKRD63, PUSL1, TMPPE, IFIT2, PZP, MYO18A, CENPVL3, IL4I1, TBC1D24, UBE2M, ALDH1A3, POLR2H, PRRT3, ZNF319, ATP7B, SBSN, H6PD, APH1B, NBEAL2, NR1I3, APOE, ZFAND2A, CDV3, NADK2, ARHGEF33, PEX12, PLEKHA2, ERFE, SCARA3, NECTIN1, LRRC45, SCNM1, EZH1, ZNF569, MAMSTR, TARBP1, IL15, TCP11L1, RPF1, IL17REL, TMEM86A, TMEM25, SNX33, C5orf63, NOXA1, RAPSN, SIX5, ZNF462, OGDHL, KIAA1217, ZNF134, SLC46A3, POM121L2, CRISPLD1, PTPRB, AZIN2, TMEM132E, BTBD8, DISC1, ASB16, FGF20, IL18BP, DNAJB11, ANKLE1, NCKAP5L, GJD3, QTRT2, BTN3A2, SNAPC4, ZNF688, BRD3, PRICKLE3, ARL17A, ORAI3, YTHDC1, C8orf76, FGF17, SNAP91, NAA15, KNTC1, RNF215, SNPH, ZNF879, ADAMTS10, PTAFR, GAPDHS, SLC15A2, RSPH3, PIM3, GRPEL2, ARHGEF37, CNDP1, ARHGEF19, LVRN, METTL25B, PXT1, ADAM8, HOXB9, ABHD4, PRKAG3, TMEM87A, C6orf89, KLK14, S1PR5, CYB5D2, CMYA5, NOP16, PUM3, FOSL1, KLHL24, PLEKHH1, SPDYA, RHEBL1, ASIC1, TP63, ZNF549, ITPRIPL1, SLC40A1, OSBPL5, RPL36A, GRAMD4, CDCA5, LOXL4, SPHK1, TNFSF9, EXOSC9, SLFN5, ITGB8, C2orf81, KLHL3, ZNF362, AATF, LDLRAD4, CLEC4F, ARMCX5, RHOBTB1, TRIM56, ETV1, ZNF814, TLN2, CDC45, KLHDC2, PTGES, RCAN2, EPHA10, SACK1G, FSD1L, CACNG8, MAD1L1, APOL2, DTX4, TBX6, SLC35G2, FBXO27, ATXN7L1, SLC25A48, JPT1, ARHGAP1, NANOS1, TNRC6B, ZNF202, CDK1, RPS18, CPB2, MED26, TMEM234, TRIM17, ZNF287, ADORA1, MAST4, ERVK3-1, GRAMD2B, TMEM265, IL6R, COQ8B, LLPH, ALS2CL, DBF4, C2CD4A, DHFR2, AK6, PPFIBP2, DEPTOR, SLIT1, SEPTIN4, PIK3IP1, SCN2A, CYP1B1, YIPF7, ERVW-1, UTP11, TWNK, SRPK3, KCNC4, DACT1, PIGQ, IMP4, ZNF205, CCDC136, FBL, VAMP1, SKIDA1, CWC22, ACTMAP, SLC2A10, GYG2, KCTD9, ATF1, SMIM10L2A, PITPNB, RMI2, NPTX1, LOC107985567, USP18, STK36, PLAT, LINGO1, NAT2, LRIF1, NKD1, ZNG1F, DNASE1L2, ZBTB7C, OVGP1, ULK4, VIPR1, SLC29A3, GFY, BRD3OS, RCC2, CCDC71, GRIK3, C11orf71, PALD1, TIPE1, DGCR8, CAMK1G, CES3, DPH1, GSC, ZBTB16, RAB26, ARHGAP28, PIP5KL1, KIF1A, TIMP2, VAMP2, ITIH2, CGNL1, RBMXL2, PLEK, HTR6, DDX47, RAD51D, C5, DORIP1, SAMSN1, ARHGEF40, SSPN, REXO4, CPA2, SASS6, CFAP263, AMER2, MCU, NPPC, UBE2C, RNF213, POLR1F, GPRIN3, CLCN4, KY, UBAP1, TMEM35B, SPPL2B, PNPLA1, TRPC5OS, FLVCR1, SMIM14, IRF4, SASH3, KCNS3, FOXL2NB, SFR1, RIMKLA, TMEM63C, TTC12, DOHH, ZFP90, EIF1, SRSF1, RHPN1, CYP2S1, MBOAT7, TF, KMT5B, RNF183, TARS2, MAML3, IGFLR1, CYP27A1, GET4, CDPF1, GMIP, BICDL1, COL9A3, L3MBTL1, SLC68A1, SCAMP5, ZNF829, SIRT3, TRIM65, ULK2, PTX3, DRP2, ZNF805, RPF2, KANTR, MUC20, PYGM, UTP23, RASSF5, GK5, PLK3, TSHZ3, ALX4, SMYD4, COL5A1, ABCF2, PPFIA4, NIBAN1, CD82, THEM6, TRPA1, WNK2, ORC6, RPL36A-HNRNPH2, ANKRD36B, EFCAB5, RABL3, ADAMTS3, C2orf68, LSM14A, GJC2, EMILIN3, LPL, PTCD2, FERMT1, TPCN2, USP16, GATA5, WDR49, ARAP3, SCRN2, CNBP, ST6GAL1, CDAN1, DENR, CCR4, LAMP3, OSGEPL1, HOXD3, SZT2, OTUD1, ATG12, LONRF2, HAND2, VPS9D1, EXD3, SIRT7, CCDC59, MAPDA, HYCC2, FOXE1, CCDC62, FAM13C, LSMEM1, NYNRIN, DDX18, UQCC3, KDM6B, UFL1, LOC102724813, CLSPN, NICN1, SEMA6D, ZNF76, SH2D4A, DET1, CATSPERD, CXCL12, HTR2C, ZFP91, PRELID3B, CR2, POFUT3, PROX2, TBC1D2, GTF2E2, GIPR, YTHDF2, CROT, DDX21, HK2, SLC48A1, CLIC3, ARHGEF25, VSIG10, PTBP2, VANGL1, NPR3, IL12A, CEP20, CCDC171, ZNF143, SLC25A53, HGH1, ARPIN, HAUS2, EPHA4, SLC7A9, PARP16, MASP2, TIAL1, IRAG1, SMIM38, TRMT2B, SSU72, ARNT2, ANGPTL2, MTRES1, CORO2A, GGN, IDUA, SLC9A2, ZFP36, KLHL27, FN3KRP, ZSCAN2, TMEM37, ANKRA2, NAP1L2, NIP7, ALDH8A1, ADAT1, NOS1AP, CD8A, CD83, MAP1A, TCP11L2, AXL, DNAJC22, ARHGAP18, SRBD1, BOLA1, HAGHL, ARMCX4, GJA5, TAFAZZIN, PASK, LONRF1, EBF4, DPYSL2, GPR137, SLCO2A1, TCEAL7, IPMK, WDR90, IFIT3, AGRN, ABITRAM, AHDC1, TPPP, HEYL, ZNF385B, ACSS1, PRPF31, ATP6V1G1, SLC25A19, DOLPP1, CHST6, TAS2R5, NLRP14, DHTKD1, SLC35D3, SS18L2, ZFHX3, CELSR1, DOCK5, FABP4, DGAT2, XPC, PPOX, ORAI1, GUCY1A1, FGF12, TMT1B, ASB6, GPR3, DRC10, NCAPG, PYGB, PWWP3A, ATOSA, XRRA1, STOX2, CCR6, NABP1, DNMBP, HSD17B7, CFAP43, CBY1, SLC24A4, TRIM7, MTHFR, VIPAS39, MARCHF7, PMP22, RSRC2, GAS7, CTNND1, LRRTM2, GALNT6, SOX4, ZNF296, STAC2, PEAR1, ITGA3, ZNF875, STK3, PRSS27, ZNF397, SVIL, TAX1BP3, TACC2, C8orf48, KBTBD8, TUBD1, ELFN2, ELMO2, VBP1, TTI1, RRP15, PKNOX1, WDR3, PIK3C2B, POLL, MINDY1, FERMT3, PDK2, DIABLO, RNF149, SMC1B, SMAD6, TAF1L, YPEL2, SLC8A3, ACP4, ZNF618, TMCO4, HOXA9, GPER1, FLI1, AMPH, WDR81, TMEM255A, TMCO6, STAT6, GPBP1, SCN3B, RILPL1, FLT3, SNX29, ABRAXAS2, MYCL, FMN2, SMIM10L2B, HNRNPH1, SYNDIG1, IL17RC, CTXND1, SERTAD1, TGFB1I1, MLYCD, CSF1R, PLD2, UBE2D2, OPRD1, TNFRSF10D, UBLCP1, CPLANE1, TECPR1, ZCCHC10, TXLNB, FLVCR2, LRP1, THUMPD2, DNAJC7, FOXA3, AMDHD2, SAMD11, CGAS, ABCD1, KIF26A, LIPH, RGS3, PPM1H, DUSP5, KCNK5, GDPD5, TAF7, GCNA, CYBC1, CHST1, PABPC1L, RRAS2, APBB3, C9orf72, TMEM81, CREB3L4, SLC25A6, HCN4, PRX, LYAR, ESPNL, OAS3, NEK8, BBC3, APOBEC3F, PCDH1, TCTN2, TCF19, BCL2L2, PAOX, UBE2QL1, HS3ST3A1, SAMD4A, ZNF263, KCTD5, CDR2, SPATA31H1, VPS28, TLCD1, SORL1, TCIRG1, TMEM91, RGS16, POU3F2, SHANK1, SEL1L3, ZNF324B, ZNF140, L3MBTL4, DCLK1, CCBE1, LUC7L, SAT1, ABTB3, TPM2, SLIT3, MGLL, EN1, SPC24, KCNF1, CCDC142, DDN, VPS13D, MACF1, GALR2, ZNF524, STRIP1, EML2, ADCY5, SLC26A7, HPS6, GMEB1, CD14, KHNYN, ZNF607, CHPF2, TMEM63A, ETV7, DNALI1, TMSB15B, TMEM107, TNS3, PRDM10, ZNF550, DUS3L, SBNO1, ESAM, DENND2B, LURAP1, PDE7B, EDNRA, NOD1, CD79A, CHST14, HGD, ZNF420, MARCHF2, GOLGA7B, FICD, UPB1, HOXB13, CEP68, PDPR, TIRAP, COQ8A, CUL9, OCLN, NUDT12, PPAT, AMIGO1, WIPI1, BRIP1, BRIX1, CYP2E1, IFNGR2, APLN, MCF2L2, NTS, SIRT5, PLXNA2, GNL3, PINX1, RSPH9, ZDHHC11B, TGIF2-RAB5IF, UBE2G1, S100PBP, STN1, CCDC89, LRRK1, THSD4, CBX7, GAS2L1, GPR39, PGAM5, AP5S1, IGFBP5, ATF7-NPFF, ZNF577, IQSEC2, TRIT1, ALPK1, MED11, HTRA3, METTL21C, SLC16A5, PSCA, CRISPLD2, ARAP1, SULF1, YRDC, RGMA, USP51, KLHL41, RBM4B, SCAPER, ERBB2, PDE4B, SRGAP3, KANK2, ELAVL3, GUCY2D, MYOD1, TMEM231, PHKA2, AURKB, MCF2L, KCNA2, RWDD2A, RRP7A, ZNF790, PRKCQ, MBLAC2, SRSF2, RAI2, CARD10, TRIM6, EEF2K, SNRNP48, TERT, HSBP1L1, CKS2, ZDHHC22, RAB39B, FRAT2, RBAK, NAGLU, ZBTB8B, LGI2, ITGA11, CLMN, TPBGL, ABHD11, SEMA3C, RPL21, PAFAH2, CCNB3, FAM3C, MAP3K8, LINC02798, DNAH6, ANK1, CCDC159, PLXND1, JDP2, PER1, RPP25, NAA80, ACER2, LIPT2, UTP3, PPM1E, PACSIN1, ZNF681, NPTXR, TK2, ZNF335, HPX, FAM174B, MATCAP1, MAGEA11, FRAT1, TMEM74B, TRPM4, BMP5, NATD1, SLC6A13, SAFB, SERINC4, NOP58, PCLO, C1S, CDK18, CEBPZ, FAXDC2, C20orf202, ARK2N, DNAJC2, PEX1, RRAD, USP6, LOC101929614, LRRC66, MOBP, CC2D2B, CCDC13, RNF150, DRC2, CHMP6, SERPINI2, PMS2, TXNRD3, RUBCNL, NOL7, PAG1, ZNF529, GNA15, ZNF527, CEP164, PTS, XYLT2, LMO1, SAR1A, FRS3, ARK2C, FNDC8, FAM174C, MEAK7, IRF2, RBM14, RBM43, LPIN3, CLEC18B, HSF1, KCMF1, DNAH1, SLC24A1, OLFM1, SMARCC2, CDCA7L, ADAM32, WNT9A, SLC25A45, TLCD5, HRK, HESX1, RUMY3, PLD6, PEDS1-UBE2V1, BMI1, ZNF121, CD1D, PLLP, ALKBH1, PRRT2, WDR27, DDIT4L, PLSCR4, KCNJ4, PODXL, DNAJB13, CYCS, ZNF32, MAVS, FOXD4L1, RASSF9, AGAP2, ARHGEF11, TRIM25, ZNF567, NOL10, ADRB2, CLK3, NR5A2, SACK1D, ACTN4, ASH2L, CPLX1, ZSCAN23, GLIPR2, ATP9A, NUDT18, USP15, MPHOSPH10

Column: 41467_2023_39439_MOESM4_ESM.xlsx-Group_S2-VS-S4_DE_significant-GeneSymbol
Caption: To identify Wnt target genes regulated by LDB**1**  Supplementary Data 1
Genes (1094): SMPD1, CSMD3, MFSD6, TRIB2, CYP4V2, PARP9, DLG4, RPS18, CYP7B1, ULBP3, VAV3, GALNTL6, SOX9, STC2, SERAC1, MAP2K6, MSX1, CYB561A3, PMAIP1, UNCX, HMX2, SLC2A4RG, FNDC1, STS, ALDH1A1, ADAMTS7, TMEM181, ZNF284, ZSCAN12, MAGEA2B, ULBP1, SETD1B, NPPA, RNF6, EMILIN2, SLC10A5, ABCG2, IGFLR1, POU3F2, STX16, OSTN, KLRG2, PBX1, MAPDA, LSAMP, WIPF1, TMEM178B, CDH7, TBC1D8B, ZNF692, XCL1, ZC3HAV1L, ZNF492, RUBCNL, EID2B, IL10RB, NPR2, KCNAB1, STUM, SCAMP5, RSPH3, GNG11, PRKCH, CD109, EXTL2, ALPK1, KRTCAP2, TRIM36, NPY5R, PSMA7, TCP11L2, RPS21, ATP8A2, KCND2, SLC6A4, GMPPB, FBN1, MTCP1, NDUFAF6, SDSL, PARP4, CASS4, KCNQ4, CRYZ, RBP7, LSR, HDAC4, HNRNPL, LRATD2, FAS, RAB3C, PNPLA4, ZNF83, ITIH5, TMEM223, CSTF3, ASNS, DNAJC18, NEFM, RBP1, FLT1, GNAS, CCND1, LINC02210-CRHR1, DTX3, SLCO3A1, NDRG4, FRMD5, WT1, RBM44, SARS1, METTL24, OSR2, RUNX1T1, TUBGCP4, COL12A1, CHMP4C, PLEKHA2, TENM1, HAAO, GJA3, DDIT4, TFB2M, PRPF3, DTX4, SLC10A4, GPC3, PLAC1, JADE2, ST8SIA4, BID, ULBP2, MYLK2, RAB32, IFITM1, PGM5, FUBP1, TRIM33, TDRD5, SHF, TRPM6, ANGPTL2, OR2W3, SEMA6A, RAB39A, COL9A3, U2AF1, SLC25A18, ACHE, ASXL3, MAL2, GPHRB, RPP25, F8A1, NMU, NCAM2, ZSCAN9, ADGRE5, DCPH1, CCNDBP1, ETNPPL, GRID2, GABRB2, KRCC1, GIPC3, TSGA10, SACS, XK, AHCTF1, MMP2, ICAM5, SLITRK5, STRIP1, SPART, RPL17-C18orf32, EMX1, HTRA3, DRAM1, ATP9A, PTH1R, SLC35A3, SLC35D3, RIOX1, SOX11, CPS1, EEF1AKMT4, SHC2, ALDH1A3, POLL, KCNV1, COBL, ANKEF1, MXRA8, SOX30, NKAIN3, GSTM4, HOXD3, VEGFA, STXBP5L, NUDT3, SPINT1, GPC6, VGLL2, LOC102724813, SDCCAG8, COL6A5, SLC25A43, GNG2, CORIN, KCNQ2, LMLN, NT5E, PRMT6, PPOX, TSC22D3, SCCPDH, SLC30A8, TFAP4, PCDH7, HTATIP2, FAM110C, TGFB1, FAM120B, HOXB4, JAKMIP2, GARIN1A, ITPR3, TAF7L, ZNF521, LATS2, TGFA, KCTD12, SERPINF1, LXN, HFE, KLF12, NKX2-2, EIF5A, TADA1, GPM6B, RGL1, LONRF2, KLF10, FAHD2B, KIFAP3, NAXD, CNR1, ERBB4, DYNLT2B, SQSTM1, SPOCK3, SRGAP3, ENPEP, MAPK8IP2, TRIM56, MRPL57, MAN2B2, SULT2A1, FAAH2, PNMA2, SYT3, NBPF12, ATG16L1, CRYL1, C11orf91, PCYT1B, FLRT3, FXYD5, TMSB15A, SNAI3, TMEM62, GON4L, INAVA, SHROOM2, TNFRSF10D, ZNF670, NBPF11, TGM2, SLC13A3, ETV4, RAB3A, PUDP, FLRT2, PTGFR, NPY1R, APOBEC3B, TBCE, CSAG1, AGMAT, YPEL3, NKX3-1, NECTIN4, RBM47, EMC2, CCDC122, ZNF467, VAMP8, ZBTB8B, BMP2, SELENOP, PLP2, PHF24, NHLH2, TNFRSF19, NBPF9, SNCB, CYBA, PRRG4, SS18L1, NOL4, EMP3, IPO9, NPY, CSTF1, IL17D, USP33, NIPAL3, GTSF1, BEND6, PHF21B, PAG1, THNSL1, ASF1B, MTBP, HLA-DQB1, LCMT2, ESRRB, BRSK2, PHACTR3, SLFNL1, DDR2, H1-0, CHST7, CDH2, FBXO36, SERINC4, CNTNAP3, SLC16A14, KIAA1328, MSS51, SPACA6, GSPT2, FH, FBXO4, RBBP4, LAMA4, MTG2, PSKH1, TMEM67, TLE4, TBC1D30, CHD5, TRIM58, SLC7A11, NECTIN1, RABGGTB, CEBPB, CLCC1, SYNE3, ABCD1, COL3A1, TMEM267, AEN, OXTR, RAET1G, GALNT13, ZNF672, ENY2, ZKSCAN3, SLC6A13, PAGE5, PRR16, WNT5B, ARHGAP39, SYNDIG1, HDGF, RAD54B, SH2D4A, ERAP2, CRK, DNAI2, PKIA, FOXB1, TKTL1, LAYN, YARS1, NALF2, TMEM31, PHEX, PAQR7, TRNP1, ZNF469, EDA2R, DOK6, BEX1, KRT8, GYPC, B3GALNT1, RELL2, THSD1, CDKN1A, AR, PLEKHA7, SLC16A9, VPS13B, PCDH17, PHGDH, ACTA2, STK31, NAAA, TP53I3, IKZF3, SH3BP5L, CEBPD, MIPEP, UCHL1, FLI1, DNASE1L1, ADM, LENG8, SEC14L5, EDIL3, ATP2B4, KCTD8, ZNF496, CFAP263, PIK3CD, ERC2, KYAT1, SMYD3, SCN4B, RARB, BARX1, MAGEC2, LHX6, POU3F3, BASP1, DPH6, GLRB, DPY19L2, OSBPL1A, MDGA2, DTNA, EBF4, TSACC, SMIM14, INHBB, ENTREP3, ABCB1, IFT88, NRG1, SNX32, SYTL4, EFCAB5, PLEKHA6, DNAJC17, MUTYH, AMIGO3, NIPAL1, B2M, STARD8, RNF217, MICU2, CLYBL, NELL2, ANXA4, POLN, C8orf34, PI15, YY1AP1, SCN5A, SELENBP1, MAGEA6, GOLM2, SULF1, MARVELD2, EXOC1L, SLFN5, ATL3, SIGLEC1, CES3, VSNL1, FAM50B, HERC5, CFAP43, NPAS1, CD24, S1PR5, SLC4A5, BEX5, SQOR, CXCL16, SLCO4A1, PLPPR3, HAP1, MAFB, ANKRD36, SMAD9, CHD7, LRFN5, LONRF3, PRUNE1, PRR36, SERPINE3, SPICE1, CCDC68, FAM184B, LRRC51, RHOBTB1, SLC44A5, BDH1, PRKCB, SMPDL3A, WDR77, RPL22L1, ZNF737, MOCS3, ARHGEF6, KLF8, ACADM, ZNF540, RDH10, VPS72, F8, ZNF512B, TCEA2, FAM78B, TTLL2, AP2A2, PLAAT3, TMEM170B, ARHGAP11A, DPM1, THBD, MLC1, COX6C, TCF24, SLC41A2, STAC, FERMT1, ASPH, CPM, SHISA2, ZNF793, CCBE1, RPSA2, YTHDF1, MRGBP, FBXL2, FHOD3, ALCAM, OVGP1, LMO3, KIF15, BCL6B, ACTRT3, AKAP19, SNCAIP, MYH15, RNPC3, VWA5A, DPP7, FAM110B, IRF6, ATXN1, EPDR1, ACSF2, SLC35B4, NCALD, GDAP1, GATA2, FRK, BFSP1, TMEM198, TMEM187, NAP1L3, SPHK1, MYO7A, RUNX3, PTER, UBR5, GRIA3, ANXA2, WDR46, AMIGO2, GTF2IRD2B, PLAGL1, CDK19, RFXAP, NOVA2, ATP8B2, MAGEA3, SYNM, CHRM4, GPR155, REELD1, HOXA13, RCBTB2, SERPINB1, CLMP, CHAC1, ZNF362, CHRDL1, CYBRD1, PFDN4, OGDHL, EGFLAM, CA2, CALCB, HEG1, EIF3J, JCAD, TUBGCP5, CWC25, DBP, PPP3CB, IGSF11, ECH1, TDRD7, CD44, ZNF704, SARDH, PIK3C2B, NELL1, MAGEA1, OTULINL, CLVS2, NECAB1, PRUNE2, ZNF717, PXDC1, KREMEN2, EPHA6, BSN, DDN, TESMIN, INSIG1, CABLES2, ZFP2, JAG1, PCDH9, SPMIP5, TRPC7, TPGS1, ZNF181, PRRT2, RBM43, FAM110A, ZNF726, SLC37A2, ABR, ACVR2B, RNF125, FBXL7, TMEM79, RAE1, VAX2, RNF182, KCNK2, DCHS1, GRID1, SEMA6D, MDM4, FUT9, FEZ1, TMEM167B, ERMARD, CHODL, KIFC1, LTBR, CTH, RIC3, CAMKV, FAM217B, PTBP2, DCLRE1B, PAK3, RIN2, DIDO1, EXT1, ARGLU1, RAI2, TSEN15, CLEC18B, LRIG2, WFDC2, ELL3, TIAM2, OTUD6B, CYFIP1, BTN3A3, FDXR, LRRC66, ANKRD10, HSPA2, USP44, NFASC, DCAF11, DUSP5, BEND4, C3orf70, CNST, YIPF7, SSPN, HECW2, OGFR, MAGEA2, SLC30A3, ZNF695, OPTN, DTX3L, SYP, BARHL2, COL4A6, CTDSPL, HARS2, FAM149A, SYT6, METRNL, RORB, KALRN, ISM1, HAS2, PEX11B, LRRC69, GJB2, NEB, GRIA1, LBX1, MCCC2, HEY1, TIMM23B, CEP15, BCHE, COL2A1, SLC39A1, TOR3A, MED30, IRX4, INTS3, STYXL1, TP53INP2, PREX2, ZIC3, HSD17B14, POGLUT2, FAM229A, PSRC1, ZFR2, ZFP64, ZNF320, WNK4, RPRM, LYSMD1, MSTO1, FUCA2, SDC1, RFPL4B, PPP4R2, TAF4, FPGT, STXBP5, SCN4A, DOCK8, MEGF11, APOLD1, N4BP2L1, RUFY1, MBP, ZFP82, SLC7A5, MCRIP1, P2RX5, EYA1, CDYL2, FGF5, PSMD5, RBCK1, LIF, HOXA1, HOOK1, FSTL5, IGFBP5, GPRC5A, LAMA5, CHD1L, EHHADH, MAP7, ITGA4, CRYBG1, NTNG2, TCN2, C1QTNF1, ARSJ, KCNC1, PRRC2C, MUC20, ZNF397, ACSM3, MLYCD, DNMT3B, STOM, ESRP2, TCIM, EIF3E, SAMD9, ISG20L2, RTEL1, RAB36, GJB7, GNG4, LPAR6, ANKRD18A, B3GAT1, PCDHGC4, SYBU, SLC5A12, SELPLG, GORAB, GAP43, IRS4, MATN3, ZZZ3, THEM6, FAM151B, STPG2, AIFM2, CILP2, COG5, STAU2, CSAG3, FBL, PLAC8L1, CORO2B, POLD4, SCHIP1, DMRTA2, ANGPT1, EBAG9, RNF175, WDR72, SP140L, LGALS3, VAPB, LHFPL6, CD1D, WIF1, FAM133A, WTIP, CYP39A1, XYLB, MOV10, SACK1G, CACNG5, KDELR3, ARFGAP1, QRICH2, KLF7, DUSP6, TAMM41, GUCY1A2, RAB31, ZCCHC12, SLC43A3, MIXL1, SEMA3G, PRDM1, ZNF804A, STMN3, TGFB1I1, BHLHE40, GPC5, EPAS1, ZNF76, IRAG1, GNAO1, ARNT2, IKBKE, ACSL6, EDNRB, TOX3, DNAJC5, KCNK6, ALDH3A1, HTRA1, RBFOX2, AKAP7, POU2F2, GSTM2, PCSK6, PPDPF, NKX1-2, GALNT3, CARD6, TRPC3, KRT222, TST, ABHD11, INSC, CA12, ARMCX4, SPNS2, CLCN4, ATXN7L2, LPCAT4, OXGR1, PLPP7, TPGS2, MYD88, ISM2, ZNF331, GAGE2A, ZMYM5, SLC22A1, PIK3AP1, GID8, WIPI1, DCP1B, IGSF9B, TMEM38A, CACNA1G, PNMA3, DEDD, ZNF544, FBXO32, RCAN2, ZNF669, GPR157, UBE2QL1, BHLHE22, LYPD6B, GRIK3, DUSP2, OAS3, CPXM1, NPEPL1, UCKL1, RGS2, UST, OSMR, TMEM145, SULT4A1, ZNF334, SLC25A26, TRAPPC6A, MAPK13, GABRB3, RFTN1, TXNIP, ESAM, LRRC3, PWWP3B, ZIC5, DMKN, BPNT2, FAM86B2, ELF1, FHDC1, CLU, CYP2U1, C1orf35, RAB27A, PINK1, EDA, EMC9, JAKMIP1, TTC32, LBH, LACC1, SURF6, ATP7B, MFAP1, TLE2, NUDCD1, SETDB1, HLA-DRB1, NUDT17, HES7, B3GALT1, SLC26A7, C2CD4C, MYH3, UBE2L6, RASGEF1A, DSE, UBL3, COL14A1, MR1, SLC6A12, APH1B, IFI30, LIPE, PXDN, NKX2-4, TRAM1L1, CRMP1, PCBD2, SYT5, ATF6B, CLDN10, SERPING1, NMNAT1, IQGAP3, FLT3, PNMT, RSPH4A, INPP1, KIAA1586, IL13RA2, TPD52, RALYL, KCNA1, RGPD4, COL4A5, GLIS1, KLHL38, IGFBP4, TIGD1, EXO5, PLXNA2, KLK14, PROCR, RNF138, MRAS, CHCHD10, ZFPM1, HLA-C, MCF2, PNLDC1, GABRA3, COLQ, PATZ1, PRPF6, KIF5C, FBLN5, CPZ, FZD10, TSNARE1, SYK, TSPAN11, SLC6A9, IGFBPL1, CA8, PAX1, RFX6, KLK7, MLH1, SERPINB9, SPATA18, ALOX12B, ADAMTS2, NALCN, VAMP4, PIP4P2, PAX7, CYP27A1, IPO4, MAMLD1, CAVIN1, TMEM74, TRIM5, IVNS1ABP, ALDH8A1, MAGEA12, TCEAL3, MAGEA10, CNTNAP3B, PNMA6A, TAPBPL, RASGRF2, SGCZ, CALHM5, EPSTI1, UBXN2B, CASP2, EEF1A2, KRTAP19-1, ROBO2, CYP26A1, JAM2, SLC16A7, GAPDHS, ADAP1, SAMD12, EFNA1, TONSL, AKAP12, AMPH, SERPINI1, LRRC4, PDP1, CTSZ, KIFC2, ARNT
